Paper: PMC12866594
Source: Rummagene, which extracts columns of genes from supplementary tables. Genes are given as human symbols even where the study used another organism, and not in the table's order.

Column: 12964_2025_Article_2627.nxml-Table_3-Gene_name
Genes (6): BAP1 E2F1 GAPDH GLI1 PTCH1 SUFU
